Paper: PMC12315956
Gene lists read by software from the paper's tables and supplementary files (Rummagene). Names were converted to human gene symbols, whatever the organism studied; row order is not kept.

Column: sciadv.adu5668_sm.pdf-6-gene
Genes (14): ACTN4 ARHGAP6 CCNB1 CCP110 CDK5RAP2 CDR2L CEP350 FLNB GAPDH GPSM1 MACF1 PARD6B PCNT PTPRU
